Source: Rummagene, which extracts columns of genes from supplementary tables. Genes are given as human symbols even where the study used another organism, and not in the table's order.

Genes (170): ASXL1 TAPT1 FGF14 PTPRJ LSM12 NAV2 SGSH GGTLC1 XRRA1 C1QL3 POU2AF1 EEIG2 CYTH2 MVB12B TRPC1 MOSMO CACNG7 C1QL2 CLK2 SLC6A1 MED13L ZNF281 PLEKHG3 EVL RNF157 MIB1 CAMSAP1 JAG2 CHD4 SATB2 SULT1A1 TENT4A CCDC8 C1QL4 ZC3H11D HES3 ATP9A RNF208 ETV3 AGFG1 PABPC1L2A DOCK7 ALLC PHF10 HIGD2B ZBTB47 ZNF492 CCZ1B ACTL10 AGPAT2 PTMS PCDH19 UBE2Q1 FXR2 USP27X SOX10 UBE2QL1 MAP3K19 FBXW7 ARK2C PLEKHM2 MPRIP CLEC2L KDM7A MBD2 OAZ3 HECTD2 SLC60A2 UBE2K IQSEC2 MIER1 TEKT4 PTPN3 ARID3C GLOD4 UNCX GLTP TAF12 FHIP2A NFIX FKBP1C DLG3 KCNK9 PABPC1L2B PCNX1 IFFO2 DDT FOXR1 FEM1B CCZ1 CDYL2 PELI2 RERE TCFL5 MAF VPS37D RASD2 CACNG8 GBF1 ARID3A FAF1 VANGL2 ADCY5 H1-10 MAB21L2 ZNF638 PPTC7 FAM131C ZBTB18 FBXL5 DYRK1B UNC5B FGFR2 SEPTIN8 HNRNPA0 EXOC5 RIMS4 HELZ2 HAND2 TSHZ3 SLFN12L RBM24 ENY2 ABHD13 TRIM33 MAPK11 MAP3K5 BRD7 POMZP3 SETD1B HDGF SFPQ UBE2A UNC80 MSI1 CARD10 DPF1 CHKA KIF2A MAB21L1 FKBP3 LIN28B USP7 PIM2 RRP9 ZDHHC2 RPTOR SCYL1 SMAD7 PRKAR1B SLC35G5 TLE5 USP19 TM9SF3 MARCKS WWC3 SPEN RANBP1 MICALL1 DCUN1D1 BNC2 SHISA9 DPYSL3 TFAP2C TNFAIP1 SLC4A4 PHF2 KLHL42 KIAA0930 ALDH3B2
Column: 41467_2023_44405_MOESM1_ESM.xlsx-PhyloSET_with_updated_PhyloSET-gene
Caption: that the parameters for PhyloCSF score calculation were obtained for an alignment other than **1**  Supplementary Data 1

Paper: PMC10764858
